Paper: PMC4521790
Gene lists read by software from the paper's tables and supplementary files (Rummagene). Names were converted to human gene symbols, whatever the organism studied; row order is not kept.

Column: pone.0134228.pdf-1-Gene_Symbol
Genes (7): ACTB CCL3 CP CXCL2 CXCL9 GAPDH IL6
